Paper: PMC5380184
Source: Rummagene, which extracts columns of genes from supplementary tables. Genes are given as human symbols even where the study used another organism, and not in the table's order.

Column: jcp-22-006.nxml--Gene_name
Caption: Up to date, numerous studies have suggested that biomarkers are associated with PM exposure (**Table 1**)  Potential biomarkers of respiratory diseases induced by particulate matterCYP1A1OGG1IFNGTLR4IL-13IL-10IL-4IL-6TNFPDGFATGFB1CSF2CXCL8BMP4SMAD6ID1ID2GCLMHMOX1SLC7A11SQSTM1SRXN1STC2DNM1LFIS1MFN2OPA1
Genes (27): BMP4, CSF2, CXCL8, CYP1A1, DNM1L, FIS1, GCLM, HMOX1, ID1, ID2, IFNG, IL10, IL13, IL4, IL6, MFN2, OGG1, OPA1, PDGFA, SLC7A11, SMAD6, SQSTM1, SRXN1, STC2, TGFB1, TLR4, TNF
